Source: Rummagene, which extracts columns of genes from supplementary tables. Genes are given as human symbols even where the study used another organism, and not in the table's order.

Genes (13): CD14, CD19, CD33, CD34, CD38, CD7, CEACAM8, CXCR4, MME, NCAM1, PTPRC, TFRC, THY1
Column: main.nxml-Table_E1-Antigen

Genes (10): CD19, CD33, CD4, CD8A, CEACAM8, FAS, IL7R, NCAM1, PTPRC, SELL
Column: main.nxml-Table_E2-Antigen

Genes (11): CD19, CD33, CD34, CD5, CD7, FUT4, GYPA, ITGA2B, MME, NCAM1, TFRC
Column: main.nxml-Table_E5-Antigen

Paper: PMC11804788
